Paper: PMC12744004
Gene lists read by software from the paper's tables and supplementary files (Rummagene). Names were converted to human gene symbols, whatever the organism studied; row order is not kept.

Column: sj-pdf-1-whe-10.1177_17455057251407850.pdf-1-B4
Genes (12): C5, SUPT20H, CD80, C4A, NDUFA2, C9, C7, C12orf57, C3, PLAC8, C6, C2

Column: sj-pdf-1-whe-10.1177_17455057251407850.pdf-4-Unnamed_1
Genes (10): NDUFA2, C9, C2, PLEKHM1, CD80, C7, C5, C3, C6, C4A
